Paper: PMC6548586
Source: Rummagene, which extracts columns of genes from supplementary tables. Genes are given as human symbols even where the study used another organism, and not in the table's order.

Column: v1.xml-Table_4-P-value
Genes (24): AFF1, ATXN1, BATF, CD86, CHST12, CIMAP1B, CLEC16A, ETS1, FOXP1, GRB2, IKZF3, IL2RA, IQCB1, JAZF1, LEF1, MYBPC3, NR1D1, PHGDH, PUS10, RGS14, STAT4, TXK, VMP1, WWOX
